Paper: PMC7016847
Source: Rummagene, which extracts columns of genes from supplementary tables. Genes are given as human symbols even where the study used another organism, and not in the table's order.

Column: IID3-8-62-s001.docx-0-Gene_name
Caption: Supporting information  Click here for additional data file
Genes (17): EGF, MT-CO2, HBEGF, CXCL10, IL9, IL13, IL4, ICAM1, IL6, IL5, IL10, CXCL1, IL2, CXCL8, IL3, IL7, RPL19

Column: IID3-8-62-s001.docx-1-IRF1
Caption: Supporting information  Click here for additional data file
Genes (6): TNF, STAT1, LTB, CSF3, IL32, CSF2
